Gene lists read by software from the paper's tables and supplementary files (Rummagene). Names were converted to human gene symbols, whatever the organism studied; row order is not kept.

Genes (8): C6 C9 C3 C7 C4A C5 C12orf57 C2
Column: EC-24-0082.nxml-Table_3-Untreated_patient

Paper: PMC11915493
